Paper: PMC12095793
Gene lists read by software from the paper's tables and supplementary files (Rummagene). Names were converted to human gene symbols, whatever the organism studied; row order is not kept.

Column: 41467_2025_59998_MOESM5_ESM.xlsx-gRNAs_for_CRISPR_knockouts-Unnamed_1
Genes (25): BRF2, C1D, DDX59, DIS3, EXOSC10, EXOSC2, EXOSC4, EXOSC5, EXOSC6, EXOSC7, EXOSC8, EXOSC9, MTREX, POP1, POP4, POP5, RBM7, RPP14, RPP21, RPP25, RPP25L, RPP30, RPP38, RPP40, ZCRB1

Column: 41467_2025_59998_MOESM7_ESM.xlsx-Sheet1-Supplementary_Data_S5
Genes (9): BRF2, DDX59, EXOSC1, EXOSC10, GAPDH, MTREX, RBM7, ZCCHC8, ZCRB1
